Paper: PMC7138397 (part 2 of 2)
Source: Rummagene, which extracts columns of genes from supplementary tables. Genes are given as human symbols even where the study used another organism, and not in the table's order.

Column: MOL2-14-896-s006.xlsx-Table_S5-Unnamed_3
Genes (102): AADAT ACAA2 ACAT1 ACAT2 ACLY ACO2 ACSS3 ADH1A ADH1B ADSS1 AFMID AGXT AKR1C3 ALAS2 ALDH1A3 ALDH3A2 ALDOC ALG5 ALPI AMDHD1 AOC3 APLF ASL B3GALT2 B4GALT7 BCAT2 BHMT BLVRB BPNT1 BTD CALM2 CKM CMPK2 COMT COQ3 CS CSAD CYCS CYP11B1 CYP11B2 CYP19A1 CYP3A4 DHCR24 DHFR EARS2 FDX1 GAA GAD2 GALNT17 GALT GGT1 GLUD1 GLUL GOT2 GPD2 GPI GSK3A HACD2 HADH HEXA HK2 HMGCS1 HSD3B7 IDO2 IL4I1 IMPDH2 LIPT1 LSS MCAT MT-ND3 MTMR1 MTRR NAT1 NEU4 NMNAT2 NUDT5 OAZ1 OPN1LW PANK3 PDXP PIGC PLA2G2E PLA2G4A PLPP3 PMM1 PNMT PNP POMGNT1 PTGIS PTPMT1 QDPR SCLY SIRT3 SLC18A2 SPAM1 SPTLC3 STS TAT TPK1 UGT2A1 UGT2A3 UMPS

Column: MOL2-14-896-s006.xlsx-Table_S5-Unnamed_4
Genes (102): ACAD9 ACAT2 ACO2 ADH1B ADH1C AFMID AHCY AK1 AKR1C4 ALDH1B1 ALG13 ALPP AOC2 ARG2 ASS1 B3GALT5 B3GALT6 B4GALT1 BCAT1 BCKDHA BDH1 BHMT BPNT2 CALM3 CARM1 CBR1 CES1 CH25H CHFR CKMT1A CMPK1 CNDP1 COQ6 CPOX CPS1 CS CSAD CTH CTPS1 CYP17A1 CYP1B1 CYP21A2 CYP2A6 CYP51A1 DDO DERA DHCR7 DLD DOT1L EPRS1 FASN FDX1 FDXR FMO1 FTCD GALE GALNT11 GANC GGT5 GMPPB GMPS GOT2 GPAM GPD1 GRHPR GSK3B HACD1 HADHA HEXB HKDC1 HMGCS2 HYAL4 IL4I1 KDSR KYAT3 MT-ND4 MTMR2 NEU2 NME4 NMNAT3 NMRK1 OAZ2 OGA OGDHL OPN1MW PANK2 PGM1 PHOSPHO2 PIGQ PLA2G3 PLPP2 PTGS1 QDPR SIRT4 SLC18A2 SULT2B1 TAMM41 TH THTPA TYR UGT2A3 UGT2B17

Column: MOL2-14-896-s006.xlsx-Table_S5-Unnamed_5
Genes (95): ACADL ACO1 ACOT12 ADH1C ADH4 AK2 AKR1D1 ALAD ALDH7A1 ALG14 ALPG AOX1 ARG1 ASNS B3GAT3 B4GALT2 BCKDHB BDH2 BHMT2 CA13 CARNS1 CBS CERS2 CKMT2 CMPK2 COQ5 CPS1 CRABP1 CTPS2 CYP21A2 CYP7B1 DLAT DMGDH EBP EHHADH FBP1 FDX1 FDXR FECH FMO2 FUT1 G6PC1 GADL1 GALNT12 GAMT GCK GGCT GLB1 GLYCTK GMPPA GPAT2 GPD2 GSTA5 GYG1 HAAO HACD4 HDC HMGCR HPD HSD17B2 HYAL3 KMO KYAT1 MACROD1 MAOB MCAT MT-ND4L MTMR3 NAGK NMRK2 OAZ3 OGDH OGT OPN1SW OXSM PAH PGM2 PIGP PLA2G2F PPCS PRXL2B PTGS2 QPRT SELENOI SI SIRT5 SLC18A2 SUOX TH TM7SF2 TPMT UGP2 UGT2B11 UGT2B17 XDH

Column: MOL2-14-896-s006.xlsx-Table_S5-Unnamed_6
Genes (89): ACADM ACAT2 ACSS1 ADH4 ADH5 ADO AK3 ALDH9A1 B4GALT3 BHMT CA1 CERS3 CHDH CHPT1 CKB CNDP2 COMT COQ7 CRABP2 CSGALNACT1 CYCS CYP7A1 DBT DDC DHFR DHODH DLD DLST DPM1 ECHS1 FBP2 FDFT1 FDX1 FDXR FMO5 FOLH1 FUT2 GALNT13 GLS2 GMDS GPAT4 GSTA2 GUSB GYS1 HACD3 HEXA HGD HMBS HMGCL HNMT HPGDS HSD17B1 HSD17B3 HSD3B1 IDO1 KYNU MACROD2 MAOA MDH1 MSMO1 MT-ND5 MTMR4 MTR MVK NAMPT NIT2 NME6 NOS1 NT5C2 ODC1 OLAH OPLAH PGAM1 PGM1 PGM3 PIGY PLA2G12A PPCDC PRPS1L1 PSAT1 RBP1 SIRT6 TH TXNRD1 UGP2 UGT2B11 UGT2B28 VIM XDH

Column: MOL2-14-896-s006.xlsx-Table_S5-Unnamed_7
Genes (85): ABAT ACADS ACAT1 ACSL6 ACSS2 ADH5 ADH6 AK4 AKR1B1 ALDH3B1 AOC1 CA6 CEPT1 CERS6 CHDH CKMT1B COMT CSGALNACT2 CYP11A1 CYP26A1 CYP27A1 DHFR2 DLD DLST DPM2 ENPP1 ETHE1 FAXDC2 FDPS FDXR FMO3 FOLR1 FUT3 G6PD GALNT14 GCDH GCLC GFUS GGT7 GLUD1 GPAT3 GPT2 GSTA4 GSTZ1 GYS2 HAAO HEXB HMGCS1 HSD17B2 HSD3B1 HSD3B2 IDO2 IDS ITPA MAT2B MDH2 MRM2 MT-ND6 MTMR8 NAPRT NME1 NME7 NOS2 NQO1 NT5C1A OARD1 OXSM PAOX PGAM2 PGM2 PLA2G12B PMVK POR PPOX PRPS2 PTGDS RBP3 SIRT7 ST3GAL3 TECR TXNRD2 UAP1 UGT1A6 UGT2B28 UROS

Column: MOL2-14-896-s006.xlsx-Table_S5-Unnamed_8
Genes (86): ACAA2 ACADM ACADS ACADVL ACMSD ACSL4 ACSM1 ACYP1 ADH6 ADH7 AGPAT1 AK5 AKR1B10 ALDH2 ALDH3B2 AZIN2 CA7 CERS1 CES1 CHSY3 CTH CYP11B1 CYP26B1 CYP8B1 DPM3 ENPP3 FAH FH FMO4 FOLR2 FPGS FPGT FUT9 GALNT16 GCLM GGCX GGPS1 GGT6 GOT2 GPI GPT GSTO2 HADHA HEXD HK3 HMGCS2 HSD17B3 HSD3B1 HSD3B2 IDUA KMO MAT1A MAT2A MCEE MPST MTHFR MTMR6 MVD NADK NDUFS1 NME2 NMRK1 NOS3 NSDHL NT5C1B PARG PECR PGAM4 PGM1 PGM3 PIGL PLA2G10 PLA2G1B PRPS1 PTGES RDH10 SAT1 SRD5A1 SRM ST3GAL3 STAR TXNRD3 UAP1L1 UGT1A4 UGT1A6 UROD

Column: MOL2-14-896-s006.xlsx-Table_S5-Unnamed_9
Genes (88): ACADM ACAT1 ACSL1 ACSM2A ACYP2 ADH7 AGMAT AGPAT2 AGXT AKR1A1 AKR1B10 AKR1D1 ALDH1A3 ALDH3A2 ALG1 ARSB ATIC BPGM CA12 CERS4 CES2 CHSY1 COASY CPOX CYP11B2 CYP26C1 CYP2C19 DNMT1 ECHS1 EHHADH FCSK FPGS FUT4 GALNT15 GBA3 GGH GGT1 GLS2 GNE GPT GSS GSTM4 H6PD HADHA HK1 HMGCR HSD17B7 HSD3B1 HSD3B2 IDH1 IDI1 INMT KYAT1 MAN2C1 MAT2A MAT2B MTMR7 NADK2 NDUFS2 NME3 NME4 NMRK2 NNMT NT5C OGDHL OXCT1 PARP1 PCCA PGM2 PHKA1 PIGW PLA2G2D PLA2G5 POR PPAT PTGES2 RDH11 SCD SMOX SMS SRD5A2 ST3GAL4 TST TYR UGT1A1 UGT1A4 UROS VKORC1

Column: MOL2-14-896-s006.xlsx-Table_S5-Unnamed_10
Genes (85): AASDHPPT ABO ACSL1 ACSL5 ACSM4 ADPGK AGPAT5 AGXT2 AKR1B1 AKR1C4 ALDH1A1 ALDH1B1 ALDH3A1 ALG2 AMD1 CA5B CERS5 CHPF CYP17A1 CYP2B6 DHRS9 DNMT3A EBP ECHS1 EHHADH ENOSF1 FUT7 GALNT18 GART GCSH GGT5 GLS GPLD1 GSTT2 GYS2 HADHA HK2 HMGCS1 HPSE HSD3B2 IDH2 IDI2 IVD KYAT3 LAP3 MAN2B1 MTMR14 MTR NDUFS3 NME1 NME4 NNT NT5M ODC1 OGDH OTC OXCT2 PAPSS2 PARP10 PCCB PCMT1 PFKL PGM3 PHGDH PHKA2 PLA2G2A PLA2G2E POR PPOX PTGES3 PTS RDH12 RENBP SCD5 SMOX SMS SQOR SRD5A1 SRD5A3 TH TKFC UGT1A1 UGT1A3 UGT2A1 VKORC1L1

Column: MOL2-14-896-s006.xlsx-Table_S5-Unnamed_11
Genes (80): ACADSB ACSL3 ACSM5 AKR1A1 AKR1C2 ALDH1A2 ALDH1B1 ALDH7A1 ALG11 ANPEP AOC3 ASAH1 ASS1 B4GALT1 BAAT CA14 CHPF2 CYP19A1 CYP3A5 DCT DHCR24 DNMT3B ECHS1 FABP5 FADS2 FDPS FECH GALNTL5 GCDH GGH GK2 GLUL GLYAT GMPS GSTT1 GYS1 HADH HADHB HK3 HKDC1 HMGCS1 HPD HPSE2 HSD17B7 IDH3A KYNU LCLAT1 MAN2B2 MGAT5B MMUT NANS NDUFS4 NME3 NME6 NT5C3A PAPSS1 PARP11 PEMT PFAS PFKM PHKB PI4KA PIGM PLA2G2C PLA2G3 POR PPP1CA PSAT1 RDH5 SLC1A3 SLC1A4 SLC27A5 SPR SRD5A2 SRM STAR UGT1A3 UGT2A3 UGT2B10 VNN1

Column: MOL2-14-896-s006.xlsx-Table_S5-Unnamed_12
Genes (77): ACAD8 ACAT2 ACSBG1 ACSL4 ACSM3 AKR1C3 ALDH1A3 ALDH2 ALDH9A1 ALG3 AMACR AOC2 ASAH2 ASL AWAT1 B3GALT4 B4GALT2 CA9 COX10 CYP1A1 DOT1L DSE ELOVL5 GALNT10 GCK GGPS1 GK GLDC GLUD2 GOT1 GSTA5 GSTM3 GYG1 HADHA HAO2 HIBCH HK1 HMGCS2 HSD17B10 IDH3B IDI1 IMPDH1 LRAT MANBA MAT2A MBOAT1 NANP NDUFS5 NME1-NME2 NT5C3B PAICS PARP12 PFKP PHKG1 PI4KB PIGX PLA2G2F PLA2G4E PNMT PPP1CB PSPH QDPR RDH8 SC5D SEPHS2 SGSH SLC1A5 SLC22A13 SMS STAR TDO2 TYRP1 UGT1A9 UGT2B10 UGT2B17 UMPS VNN2

Column: MOL2-14-896-s006.xlsx-Table_S5-Unnamed_13
Genes (75): ACACA ACAT1 ACER2 ACOX2 ACSBG2 ACSL5 ACSM2B ADSL ADSS1 AK9 ALDH1B1 ALDH2 ALDH3A2 ALG9 AMD1 ASPA AWAT2 B3GAT1 B4GALT3 BCAT2 CA3 CHST11 COX15 CYP11B1 CYP1B1 DDC DHCR7 EHHADH ENGASE EZH2 FADS1 G6PC1 GALNT2 GCAT GLUD1 GOT2 GPAM GSTA2 GYG2 HADHA HAO1 HGSNAT HK2 IDH3G IMPDH2 LBR MAT2B MBOAT2 MECR MGST1 MOCS1 MTAP MTHFD1 NDUFS6 NPL NT5C1B-RDH14 PARP14 PDSS1 PGD PHKG2 PI4K2A PIGV PLA2G12A PLA2G4A PPP1CC PRMT1 RBP1 RHO SEPHS1 SLC25A11 SLC25A12 STS UGT1A9 UGT2B11 UGT2B7

Column: MOL2-14-896-s006.xlsx-Table_S5-Unnamed_14
Genes (73): ACACB ACER1 ACSL6 ACSM6 ADSS2 AGPAT3 ALAS1 ALDH2 ALDH3A2 ALDH7A1 ALG12 AOC1 ATIC B3GAT2 B4GALT4 BCAT1 BCO1 CA5A CAT CHST12 CMAS CPS1 CYP11B2 CYP21A2 DBH ECHS1 EHHADH ELOVL2 FUCA1 G6PC2 GALNT3 GAMT GBE1 GPAT2 GSTA4 HKDC1 HNMT HSD17B4 HYKK JMJD7-PLA2G4B LIPA MDH1 MGST3 MMAB MOCS2 MRI1 MTHFD1L NAGLU NDUFS7 NT5E PAICS PARP15 PDSS2 PGLS PI4K2B PIGN PLA2G12B PNPT1 PPP1CA PPP1R3A PPT1 PRMT5 PSTK RBP4 RLBP1 SLC25A12 SLC25A15 SULT1E1 SULT2A1 TAT UGT1A10 UGT2B28 UGT2B7

Column: MOL2-14-896-s006.xlsx-Table_S5-Unnamed_15
Genes (70): ACER3 ACOX3 ACSM1 ADSL AGPAT4 AKR1D1 ALAS2 ALDH1B1 ALDH3A1 ALDH9A1 ALG6 APIP APRT CA8 CD36 CEL CHST10 CHST13 CYB5R1 CYP3A4 DHDDS DPYD ECHS1 ENTPD3 FUCA2 FUT9 G6PC3 GALNS GALNT1 GNMT GOT1 GPAT4 GRHPR GSTO2 GSTP1 HADH HMOX1 IL4I1 L2HGDH LSS MAOB MDH2 MLYCD MTHFD2 NDUFS8 NMNAT3 PARP16 PFAS PFKM PGM1 PHYKPL PIGB PIP5K1C PLA2G1B PLA2G4B PNMT PPP1CB PPP1R3B PRMT6 PYGL RDH10 RPE65 SCP2 SEPSECS SLC25A13 SMOX SULT2A1 UGT1A10 UGT1A6 UGT1A8

Column: MOL2-14-896-s006.xlsx-Table_S5-Unnamed_16
Genes (67): ABAT ACAT2 ACOT8 ACOX1 ACSM2A AGA AKR1C4 ALDH2 ALDH3A2 ALDH7A1 ALG8 ASPNAT CA2 CHST3 COMT CYB5R3 CYP1A1 CYP3A43 DEGS1 DLAT DPYS ENOPH1 ENTPD8 FUT4 GAD1 GALNT6 GLB1 GNPAT GOT2 GPAT3 GSTM1 GSTM4 HADH HMOX2 HNMT HPD MAOA MAOB MPC1 MSMO1 MTHFD2L NDUFV1 NMNAT1 NT5C2 NUS1 OGT PARP2 PFKP PGM2 PGP PIGF PIP5K1A PIPOX PLA2G4C PLA2G5 PPAT PPP1CC PPP1R3C PPT2 PYGM RDH16 RNMT SLC36A4 SOAT2 UGT1A4 UGT1A5 UGT1A8

Column: MOL2-14-896-s006.xlsx-Table_S5-Unnamed_17
Genes (67): ACAT1 ACSM2B ADI1 ADPRM AGPAT1 AGXT ALDH3A2 ALDH3B1 ALDH9A1 ALG10 ASH1L BAAT BLVRA CA4 CHST7 CYB5R2 CYP1A2 CYP3A5 DEGS2 DLD ELOVL1 ENTPD1 EOGT FNTA FUT5 GAD2 GALNT4 GBA1 GNS GPT2 GSTM5 GSTT2 HADHA HSD11B1 HSD17B10 IL4I1 LCT MAOA MAOB MARS2 MIF MTHFR MVD NDUFV2 NMNAT2 NT5C1A OGDH PARP3 PCCA PFKL PIGO PIP5K1B PLA2G2A PLA2G4D PPP1R3A PPP1R3D PRPS1 PYGB RIMKLB SETDB1 SLC5A8 SOAT1 STRA6 UGT1A1 UGT1A5 UGT2B15 UPB1

Column: MOL2-14-896-s006.xlsx-Table_S5-Unnamed_18
Genes (62): ABAT ACAA1 ACSM3 AGL AGPAT2 ALDH1B1 ALDH3B1 ALDH3B2 ALG10B AOC3 BLVRB CANT1 CHST15 CYB5R5 CYP26A1 CYP2R1 CYP3A7 DOT1L ELOVL2 ENPP1 FBP1 FNTB FUT6 GADL1 GALNT9 GBA2 GLO1 GLUL GPAA1 GPT GSTT1 HEXA HSD11B2 KMT5A KYAT3 LALBA MAOA MGST2 MTR MVK NDUFV3 NT5C1B OGDHL PARP4 PCCB PIP5KL1 PLA2G2C PLA2G4F PLPP1 POFUT1 PPP1R3B PPP1R3E PRPS1L1 RIMKLA SGMS1 SLC7A5 SUV39H2 TAT TTR UGT1A3 UGT1A7 UGT2B15

Column: MOL2-14-896-s006.xlsx-Table_S5-Unnamed_19
Genes (56): ACAA2 ACOT4 ACSM4 AGPAT5 AKR1C1 ALDH1A3 ALDH3B2 ALDH5A1 ALDH7A1 AMY1C AOC2 AOC3 B4GALT1 CYB5R4 CYP26B1 CYP27B1 CYP7A1 ECHDC1 EHMT2 ELOVL3 ENPP3 ENTPD4 FBP2 FOLH1 FUT7 GALNT7 GRHPR GSTA1 GSTM3 HEXB IL4I1 KYAT1 MTRR NAGS NDUFA1 NSDHL NT5C OCRL PARP6 PC PIGK PLA2G4E PLA2G6 PLPP3 POFUT2 PPP1R3C PRPS2 RCE1 SGMS2 SHMT2 STT3A UGT1A7 UGT2A1 UGT2B10 UGT2B4 UST

Column: MOL2-14-896-s006.xlsx-Table_S5-Unnamed_20
Genes (56): AADAT ACOT2 ACSS1 ACY1 ALDH1A3 ALDH3A1 ALDH9A1 AMY2A AOC2 ASPA B4GALT2 CHST14 CYP24A1 CYP26C1 CYP7B1 DNMT1 EHMT1 ELOVL4 ENTPD5 GALNT8 GLDC GSTM2 HADHB HAGH HK3 HMGCS1 INPP5B LCLAT1 MAT1A MCEE MFNG MGST1 NDUFA2 NT5M NUDT12 PARP8 PCK1 PFKFB1 PIGS PLA2G4A PLB1 PLPP2 PMVK PPP1R3D RBKS SARDH SHMT1 SMPD1 ST3GAL6 STT3B TAF9 UGT1A9 UGT2A2 UGT2A3 UGT2B4 ZMPSTE24

Column: MOL2-14-896-s006.xlsx-Table_S5-Unnamed_21
Genes (56): ABHD14A-ACY1 ACOT1 ACSS2 ALDH3A1 ALDH3B1 ALDOA AMT AMY1A CARNS1 CNDP1 CYP2A13 DNMT3A ELOVL5 ENTPD6 EXTL2 FDX1 GAD1 GLA GLDC GSTA3 HAGHL HK1 HMGCS2 ICMT INPP5E JMJD7-PLA2G4B KMT2A LFNG LPIN1 MAT2A MBOAT1 MGST3 MIOX MMUT NADSYN1 NDUFA3 NT5C3A PARP9 PCCA PCK2 PFKFB2 PIGT PLAAT3 POC1B-GALNT4 PPP1R3E RGN RPN1 SC5D SHMT1 SMPD2 ST8SIA1 SULT1E1 TPH2 UGT2A2 UGT2B17 UGT2B7

Column: MOL2-14-896-s006.xlsx-Table_S5-Unnamed_22
Genes (57): ACOT7 ACSS3 AKR1B1 ALDH3B2 ALDOB ALOX15 AMT AMY2B B3GNT2 C1GALT1 CARNMT1 CNDP2 COXFA4 CTPS1 CYP2A6 DLD DNMT3B DPYD ELOVL6 EXTL3 FADS2 FDXR GAD2 GSTO1 GSTP1 HK2 HMGCL HSD17B1 KMT2D LDHA LPIN3 MAT2B MBOAT2 NAMPT NT5C3B PCCB PCYOX1 PDHA1 PFKFB3 PIGU PLA2G4B PTGS1 PYGB RFNG RGN RNF146 RPE RPN2 SHMT2 SMPD3 SOAT1 SUCLG1 SYNJ1 TPH1 UGDH UGT1A10 UGT2B11

Column: MOL2-14-896-s006.xlsx-Table_S5-Unnamed_23
Genes (56): ABAT ACOX3 AGPAT3 AHCYL2 AKR1B10 ALDH1A3 ALDH2 ALDOC AMY1B B4GAT1 BAAT C1GALT1C1 CARNS1 CD38 CNDP2 COXFA4L2 CPT1A CTPS2 CYP1A2 CYP2A7 DAD1 DDC DLD DPYS ELOVL7 EXTL1 GCSH GSTM1 GSTT2B HKDC1 HMGCLL1 HSD11B1 HSD17B2 KMT2C LDHAL6A LPIN2 MCEE MRM2 NT5C1B-RDH14 PDHA2 PFKFB4 PGAP1 PLA2G4C PTGS2 PYGL RPIA SLC19A1 SMPD4 SQLE ST6GAL1 SUCLG2 SYNJ2 TIPARP UGP2 UGT1A8 UGT2B28

Column: MOL2-14-896-s006.xlsx-Table_S5-Unnamed_24
Genes (55): ACOX1 AGPAT4 AHCYL1 AKR1A1 ALDH3A1 ALDH3A2 ALDH5A1 AMDHD2 B3GNT3 BPGM BST1 CNDP1 CPT1B CYP2B6 CYP2C8 DAO DGKZ ENPP7 EXT1 GCNT1 GCSH GSTK1 GSTM5 HSD11B2 HSD17B12 HSD17B6 KMT2B LDHAL6B MAOB MMUT MSRB2 NDUFA5 NT5E OXCT1 PDHB PFKM PIGZ PIK3CA PLA2G4D POLR1A PTGES PYGM SAT2 SLC25A32 ST6GAL2 SUCLA2 TALDO1 TIGAR TM7SF2 TNKS TREH TUSC3 UGT1A5 UGT1A6 UPB1

Column: MOL2-14-896-s006.xlsx-Table_S5-Unnamed_25
Genes (51): ACAA1 ADH1A AGXT2 AHCY ALDH1B1 ALDH6A1 B3GLCT B3GNT4 CERK CPT2 CRYL1 CYP2C18 CYP2C9 DDOST DGKD DLAT EXT2 GCNT3 GLUD2 GNPNAT1 HACD2 HIBCH HPGDS HSD17B1 HSD17B7 HYI KHK KMT2E LDHB MAOA MGST2 MSRB3 NADK NDUFA6 OXCT2 PFKP PGM1 PIGG PIK3CD PLA2G4F PLPP1 PNP POLR1B PTGES2 SAT1 SDHA SLC46A1 TKT TNKS2 UGT1A4 UGT2B15

Column: MOL2-14-896-s006.xlsx-Table_S5-Unnamed_26
Genes (49): AACS ADH1B ALDH1L2 ALDH2 ALDH7A1 BCAT2 CRAT CYP2C19 DGKI DLD DOLPP1 EPHX1 GATM GCNT2 GCNT4 GLUD1 GLYCTK GNPDA1 GSTA1 HACD1 HADHA HIBADH HPRT1 HSD17B12 HSD17B8 LDHAL6A LDHC MAOB MTAP NADK2 NDST1 NDUFA7 NSD1 PFKL PGM2 PIK3CB PLA2G6 PLPP1 PLPP3 POGLUT1 POLR1H PTGES3 RPE SDHB SORD TKTL1 UGT1A1 UGT1A7 ZC3HAV1

Column: MOL2-14-896-s006.xlsx-Table_S5-Unnamed_27
Genes (49): A3GALT2 ADH1C AKR1B1 ALDH3A2 ALDH4A1 ALDH6A1 ALDH9A1 ATIC BCAT1 BDH1 CBR1 CROT CYP2B6 CYP2C8 CYP2J2 DGKA EHHADH ENO1 GAMT GNPDA2 GSTM2 GXYLT1 HACD4 HK3 HOGA1 HSD17B12 HSD17B2 IMPDH1 LDHAL6B LDHD MAOA MGAM MOGS MTFMT NDST2 NDUFA8 NNT NSD2 PIK3CG PLB1 PLPP2 PLPP3 POLR1F RPEL1 SDHC ST3GAL1 TKTL2 UGT1A3 UGT2B4

Column: MOL2-14-896-s006.xlsx-Table_S5-Unnamed_28
Genes (47): ADH7 AFMID AGXT2 AKR1B10 ALDH1B1 ALDH2 B3GALNT1 BDH2 CBR3 CHDH CYP1A1 CYP2C9 CYP2E1 DGKE ECHS1 ENO2 FTCD GANAB GFPT2 GLUL GLYCTK GSTA3 GXYLT2 HACD3 HK1 HSD17B3 IMPDH2 LDHA LPIN1 MDH1 MGAM2 MTHFR NDST3 NDUFA9 NNMT NOS1 NSD3 PLAAT3 PLPP2 POLR1E PTEN SDHD ST3GAL2 SULT2A1 UGT2A2 UGT2B10 XYLB

Column: MOL2-14-896-s006.xlsx-Table_S5-Unnamed_29
Genes (43): ACADM ADH4 AKR1B1 ALDH3A2 ALDH7A1 ALDOC AOX1 CAD COLGALT1 CYP1A2 CYP3A4 DGKB ENO3 ETFA GAA GART GBGT1 GCLC GFPT1 GSTO1 GUSB HK2 HSD17B6 IDNK INPP5D LDHB LPCAT4 LPIN3 MAN1B1 MDH2 MTR NDST4 NDUFA10 NME6 NOS2 POLR2A PRXL2B SETD1B SGPP1 ST6GALNAC1 SUCLA2 TECR UGT1A9

Column: MOL2-14-896-s006.xlsx-Table_S5-Unnamed_30
Genes (44): A4GALT ACOT4 ADH5 AKR1B10 ALDH1B1 ALDH9A1 ALDOA B3GNT6 BHMT COLGALT2 CYP2A6 CYP3A4 CYP3A43 CYP3A5 DGKH ENPP6 ETFB FBP1 GANC GCLM GLCE GLS2 GSTT2B HKDC1 HSD17B7 INPPL1 LDHC LPIN2 MAN1A2 ME1 MLYCD MTFMT MTRR NDUFAB1 NME7 NOS3 POLR2B RPEL1 SETD1A SGPP2 SUCLG1 TBXAS1 UGT2B7 UXS1

Column: MOL2-14-896-s006.xlsx-Table_S5-Unnamed_31
Genes (42): ACAT2 ACOT2 ADH6 ALDH6A1 ALDH7A1 ALDOB AOX1 ARG2 B4GALT5 CDA CYP2E1 CYP3A5 CYP3A7 DCXR DGKG DGKZ DMGDH ENPP2 ETFDH FBP2 GCK GLA GLS GSS GSTK1 HS2ST1 HSD17B8 MAN1C1 ME2 MTHFS NDUFA11 NME2 NNMT PIK3C2G PLOD3 POLR2C PTGDS SETD2 SI SPHK1 SUCLG2 UGT1A10

Column: MOL2-14-896-s006.xlsx-Table_S5-Unnamed_32
Genes (37): ACAT1 ACOT1 ALDH9A1 ARG1 ASMT CDO1 CPS1 CYP2F1 CYP3A7 CYP3A7-CYP3A51P DGKD DGKQ G6PC1 GPI HADH HEXA HPGDS HS6ST1 HSD3B1 MAN1A1 ME3 NDUFA12 NME4 PCMT1 PDHX PIK3C2A PIPOX POLR2D SETD3 SORD SPHK2 TMEM86B TPI1 TPO TYMP TYMS UGT1A8

Column: MOL2-14-896-s006.xlsx-Table_S5-Unnamed_33
Genes (36): AANAT ACOT7 ADH1A AKR1C3 AOX1 CYP2E1 CYP2S1 CYP4A11 DGKI DGKK DHDH DHFR2 DPYD G6PC2 GFPT2 GOT1 HADHA HEXB HS6ST2 HSD3B2 MGAT1 NAT8 NDUFA13 NME1 OAT PC PEMT PGM1 PIK3C2B PLD1 POLR2E SARDH SETD7 SGPL1 TKFC UGT1A5

Column: MOL2-14-896-s006.xlsx-Table_S5-Unnamed_34
Genes (34): ACSF3 ADH1B AKR1C1 ALDH2 CHPT1 CYP1A1 CYP3A4 CYP4A22 DGKA DPYS FAHD1 G6PC3 GALM GFPT1 GNMT GOT2 HADHB HS6ST3 INPP4A KMT5A MAN2A1 NAGA NDUFB1 NME3 PCK1 PGM2 PLD2 PNMT POLR2F POR PTGIS PYCR3 UGCG UGT2B15

Column: MOL2-14-896-s006.xlsx-Table_S5-Unnamed_35
Genes (36): ABAT ADH1C ALDH3A2 ALOX5 CBS CEPT1 CYP1A2 CYP1B1 DGAT1 DGKE DHDH GALM GAPDH GBA1 GSR HS3ST1 HSD17B10 INPP4B MAN2A2 MIF MPST NDUFB2 NME1-NME2 PCK2 PGM2L1 PLD3 POLR2G PPAT PRMT1 PYCR2 SETDB1 SRD5A1 ST3GAL1 UGP2 UGT1A7 UPB1

Column: MOL2-14-896-s006.xlsx-Table_S5-Unnamed_36
Genes (33): ADH7 AGXT2 AK9 ALDH1B1 CYP19A1 CYP1B1 CYP2A13 CYP2A6 DGKB DHRS3 GAPDH GAPDHS GBA2 GPI HS3ST2 IDH1 LTA4H MGAT2 NDUFB3 PDHA1 PEX11G PIKFYVE PLD1 PLD4 POLR2H PRMT2 PYCR1 SETDB2 SRD5A2 ST3GAL2 TST UGDH UGT2B4

Column: MOL2-14-896-s006.xlsx-Table_S5-Unnamed_37
Genes (32): ADH4 B4GALNT1 B4GALT6 CTH CYP2D6 CYP4F2 CYP7A1 DGKH DHRS4 ENTPD3 FUT8 GALK1 GAPDHS GCK HS3ST3B1 IDH2 INMT LDHAL6A MCCC1 NDUFB4 PDHA2 PEX13 PIP4K2C PLD2 POLR2I PRMT3 PRODH SETMAR SRD5A3 UGT2A2 UGT8 UPP2

Column: MOL2-14-896-s006.xlsx-Table_S5-Unnamed_38
Genes (32): ADH5 ALDH4A1 B3GALT4 B4GALT1 CYP4F3 DGKG DHRS4L2 ENTPD8 GAL3ST1 GALT GCK GLB1 GPI GUSB HS3ST3A1 HSD11B1 IL4I1 LDHAL6B MCCC2 NDUFB5 PDHB PEX14 PGD PIP4K2A PLD3 POLR2L PRMT5 SDS STAR SUV39H1 UGT2A1 UPP1

Column: MOL2-14-896-s006.xlsx-Table_S5-Unnamed_39
Genes (32): ADH6 ALDH18A1 AOC1 AUH B4GALT2 CBR1 DGKQ DHRS9 ENTPD1 G6PD GALE GOT1 HCCS HK1 HS3ST5 LDHA LPCAT2 LTC4S NDUFB6 PDHX PIP4K2B PLD4 POLR2J PRMT6 SDSL SLC25A20 ST8SIA5 STS SUV39H2 UCK1 UGT2A3 UGT8

Column: MOL2-14-896-s006.xlsx-Table_S5-Unnamed_40
Genes (32): ACAT2 ALDH3B1 B4GALT1 B4GALT3 CANT1 CAT CBR3 CP DGKK DNAJB11 GALC GGT1 GOT2 HK2 HMGCL KMT5C LAP3 LCAT LDHB LPCAT1 NDUFB7 PDK1 PLCB1 PMM2 POLR2J3 PRMT7 SRR ST3GAL5 SULT1E1 TXNDC12 UCK2 UGT2B17

Column: MOL2-14-896-s006.xlsx-Table_S5-Unnamed_41
Genes (30): ACAA1 ALDH3B2 DGAT1 ENTPD4 ERP29 FUT8 GAL3ST1 GGT5 GPI GPX6 HEPH HK3 HMGCLL1 KMT5B LDHC NDUFB8 P4HA2 PAFAH1B1 PDK2 PLA2G10 PLCB2 PMM1 POLR2J2 RNMT SLC33A1 ST6GAL1 SULT2B1 UCKL1 UGT2A1 UGT2B11

Column: MOL2-14-896-s006.xlsx-Table_S5-Unnamed_42
Genes (30): ALDH1A3 ARSA B4GALT2 DGAT2 EHHADH ENTPD5 EZH1 FXN GMPPB GPX6 GPX7 HK1 HKDC1 HSP90B1 MDH1 NDUFB9 OXCT1 P4HA3 PAFAH1B2 PDK3 PLA2G2D PLCB3 POLR2K SETD7 ST6GAL2 ST6GALNAC3 TK2 UGT1A1 UGT2A3 UGT2B28

Column: MOL2-14-896-s006.xlsx-Table_S5-Unnamed_43
Genes (29): ACOX3 ALDH3A1 B4GALT3 ENTPD6 EZH2 GMPPA GPX2 GPX7 HK2 HSPA5 LDHA MDH2 MGAT3 MOGAT3 NDUFB10 NEU1 OXCT2 P4HA1 PAFAH1B3 PDK4 PLA2G2E PLCB4 POLR3A SETDB1 ST6GALNAC4 TK1 UGT1A10 UGT1A6 UGT2B17

Column: MOL2-14-896-s006.xlsx-Table_S5-Unnamed_44
Genes (29): AACS ACOX1 B3GNT2 GMDS GPX2 GPX3 HK3 HYOU1 LDHAL6A LIPG MAOB MGAT4A NDUFB11 NEU3 NUDT16 PDP1 PLA2G3 PLA2G7 PLCD1 POLR3B PRDM2 PRODH2 SDS SHMT1 ST6GALNAC5 UGT1A3 UGT1A4 UGT2B11 UMPS

Column: MOL2-14-896-s006.xlsx-Table_S5-Unnamed_45
Genes (29): ACADSB ACAT2 B4GAT1 GOT1 GPX1 GPX3 HKDC1 ITPA LDHAL6B LIPC LRAT MAOA MGAT4B MPI NAT2 NDUFC1 NEU4 PAFAH2 PDP2 PLA2G2F PLCD3 POLR3C PRDM6 SDSL SMS ST6GALNAC6 UGT1A1 UGT1A4 UGT2B28

Column: MOL2-14-896-s006.xlsx-Table_S5-Unnamed_46
Genes (27): ACAT1 AOX1 CEL CHST6 FCSK GCDH GLB1 GOT2 GPX1 GPX5 LDHA LDHB MGAT4D NAT1 NDUFC2 NEU2 PDIA2 PKLR PLA2G12A PLCD4 POLR3D PRDM9 SMYD2 UGT1A3 UGT1A5 UGT1A6 XDH

Column: MOL2-14-896-s006.xlsx-Table_S5-Unnamed_47
Genes (25): ACSBG1 B4GALT4 FPGT GLA GPX5 GPX8 HMGCS1 HOGA1 LDHAL6A LDHC MGAT5 NDUFC2-KCTD14 NUDT2 PDIA4 PKM PLA2G12B PLCE1 PNPLA2 POLR3E PRDM7 SRM UGT1A4 UGT1A6 UGT2A1 UGT2B10

Column: MOL2-14-896-s006.xlsx-Table_S5-Unnamed_48
Genes (24): ACSBG2 B3GNT7 CAMKMT DAO FH GFUS GMPS GPX4 GPX8 HMGCS2 LDHAL6B MGAT5B PANK1 PDIA6 PLA2G1B PLCG1 PNPLA3 POLR3E SDHA SUV39H1 UGT1A1 UGT1A7 UGT1A9 UGT2A3

Column: MOL2-14-896-s006.xlsx-Table_S5-Unnamed_49
Genes (21): CHST1 CPT1C CYP2E1 GMPR L3HYPDH LDHB MGAT4C ODC1 PCK1 PLA2G5 PLB1 PLCG2 PNLIP POLR1C SDHB SUV39H2 TMLHE UGT1A3 UGT1A8 UGT2B17 UGT2B7

Column: MOL2-14-896-s006.xlsx-Table_S5-Unnamed_50
Genes (18): ALDH2 CYP2J2 ECI1 GMPR2 LDHC PCK2 PLA2G2A PLCZ1 PNLIP PNLIPRP1 POLR3K SDHC SRM ST3GAL3 UGT1A10 UGT1A9 UGT2B10 UGT2B11

Column: MOL2-14-896-s006.xlsx-Table_S5-Unnamed_51
Genes (17): ALDH3A2 CHST2 CYP2U1 ECI2 GDA MDH2 PDHA1 PLA2G2C PLCH1 PNLIPRP2 POLR1D SDHD SMS UGT1A8 UGT1A9 UGT2A1 UGT2B28

Column: MOL2-14-896-s006.xlsx-Table_S5-Unnamed_52
Genes (17): ALDH1B1 CHST4 CYP4A11 GUK1 MPC1 PDHA2 PLA2G4E PLCH2 PNLIPRP3 PNPLA4 POLR3H RRM1 UGT1A5 UGT1A6 UGT2A2 UGT2B7 UQCRFS1

Column: MOL2-14-896-s006.xlsx-Table_S5-Unnamed_53
Genes (18): ALDH9A1 CYP2C19 CYP4A22 IMPA2 LIPF MT-CYB PANK1 PDHB PKM PLA2G4A POLR3GL PPIB RRM2B ST3GAL1 UGT1A10 UGT1A4 UGT2A3 UGT2B15

Column: MOL2-14-896-s006.xlsx-Table_S5-Unnamed_54
Genes (18): ADH1A BBOX1 CYC1 CYP4F8 IMPA1 JMJD7-PLA2G4B LPL PC PFKFB1 PKLR POLR3G RBP2 RRM2 ST3GAL2 UGT1A1 UGT1A7 UGT1A8 UGT2B10

Column: MOL2-14-896-s006.xlsx-Table_S5-Unnamed_55
Genes (16): ADH1B AGK ALOX12 BPNT2 PCK1 PFKFB2 PLA2G4B PLOD1 POLR3F RDH10 RRM1 UGT1A3 UGT1A5 UGT2B11 UGT2B4 UQCRC1

Column: MOL2-14-896-s006.xlsx-Table_S5-Unnamed_56
Genes (15): ADH1C ALOX12B CDIPT MGLL PCK2 PFKFB3 PLA2G4C PLOD2 POLA1 RDH11 RRM2B UGT2A2 UGT2B10 UGT2B15 UQCRC2

Column: MOL2-14-896-s006.xlsx-Table_S5-Unnamed_57
Genes (16): ADH7 ALOX15B COMT ISYNA1 MOGAT1 PDHA1 PFKFB4 PLA2G4D PLOD3 POLA2 RDH12 RRM2 UGT1A7 UGT1A9 UGT2B17 UQCRH

Column: MOL2-14-896-s006.xlsx-Table_S5-Unnamed_58
Genes (16): ADH4 COLGALT1 CYP2B6 DGUOK HSD17B3 INPP1 MOGAT2 PDHA2 PFKL PLA2G4F PRIM1 RDH16 UGT2B28 UGT2B4 UGT2B7 UQCRHL

Column: MOL2-14-896-s006.xlsx-Table_S5-Unnamed_59
Genes (15): ADH5 COLGALT2 CYP2C8 GLA INPP5K PDHB PFKM PLA2G6 POLR1A PRIM2 RDH5 UGT1A10 UGT2A2 UGT2B4 UQCRB

Column: MOL2-14-896-s006.xlsx-Table_S5-Unnamed_60
Genes (13): ADH6 CYP2C9 CYP3A5 INPP5J PFKFB1 PFKP PLB1 POLD1 POLR1B RDH8 UGT1A8 UGT2B7 UQCRQ

Column: MOL2-14-896-s006.xlsx-Table_S5-Unnamed_61
Genes (12): AKR7A2 ALDH2 EPHX2 INPP5A PFKL PGAM1 PLAAT3 POLD2 POLR1H RETSAT UGT1A5 UQCR10

Column: MOL2-14-896-s006.xlsx-Table_S5-Unnamed_62
Genes (12): AKR7A3 ALDH3A2 ALOX15 LPCAT2 MINPP1 PFKM PGAM2 POLD3 POLR1F RPE65 UGT2B15 UQCR11

Column: MOL2-14-896-s006.xlsx-Table_S5-Unnamed_63
Genes (11): ALDH1B1 ALDH3B1 COX10 ITPKB LPCAT1 PFKP PGAM4 POLD4 POLR1E SCARB1 UGT1A7

Column: MOL2-14-896-s006.xlsx-Table_S5-Unnamed_64
Genes (11): ALDH3B2 ALDH7A1 ITPKA LPCAT4 MT-CO3 PGAM1 PGK1 POLE POLR2A SDF2L1 UGT2B4

Column: MOL2-14-896-s006.xlsx-Table_S5-Unnamed_65
Genes (11): ALDH1A3 ALDH9A1 ITPKC LPCAT3 MT-CO1 PGAM2 PGK2 POLE2 POLR2B UGT1A1 UGT2A2

Column: MOL2-14-896-s006.xlsx-Table_S5-Unnamed_66
Genes (10): ALDH3A1 CYP1A2 ITPK1 LYPLA1 MT-CO2 PGAM4 PGM1 POLE3 POLR2C UGT1A10

Column: MOL2-14-896-s006.xlsx-Table_S5-Unnamed_67
Genes (10): ADH1A COX4I2 CYP2E1 IPMK PGK1 PGM2 PLA2G15 POLE4 POLR2D UGT1A3

Column: MOL2-14-896-s006.xlsx-Table_S5-Unnamed_68
Genes (10): ADH1B COX4I1 CYP2C8 IPPK LYPLA2 PGK2 PKLR POLR2E UCK1 UGT1A4

Column: MOL2-14-896-s006.xlsx-Table_S5-Unnamed_69
Genes (10): ADH1C COX5A CYP2A6 MIOX PGM1 PKM PNPLA6 POLR2F UCK2 UGT1A5

Column: MOL2-14-896-s006.xlsx-Table_S5-Unnamed_70
Genes (9): ADH7 ALDH6A1 COX5B PGM2 PNPLA7 POLR2G SLC2A2 UCKL1 UGT1A6

Column: MOL2-14-896-s006.xlsx-Table_S5-Unnamed_71
Genes (8): ADH4 COX6A1 GPCPD1 NT5C2 PKLR POLR2H TPI1 UGT1A7

Column: MOL2-14-896-s006.xlsx-Table_S5-Unnamed_72
Genes (7): ADH5 CHAT COX6A2 NT5C1A POLR2I SLC25A11 UGT1A8

Column: MOL2-14-896-s006.xlsx-Table_S5-Unnamed_73
Genes (7): ACHE ADH6 COX6B1 NT5C1B POLR2L SLC2A2 UGT1A9

Column: MOL2-14-896-s006.xlsx-Table_S5-Unnamed_74
Genes (6): CHKA COX6B2 NT5C POLR2J SLC37A4 UGT2A1

Column: MOL2-14-896-s006.xlsx-Table_S5-Unnamed_75
Genes (6): CHKB COX6C NT5M POLR2J3 TPI1 UGT2A2

Column: MOL2-14-896-s006.xlsx-Table_S5-Unnamed_76
Genes (5): COX7A1 NT5C3A PHOSPHO1 POLR2J2 UGT2A3

Column: MOL2-14-896-s006.xlsx-Table_S5-Unnamed_77
Genes (5): COX7A2 NT5C3B PCYT1B POLR2K UGT2B10

Column: MOL2-14-896-s006.xlsx-Table_S5-Unnamed_78
Genes (5): COX7A2L NT5C1B-RDH14 PCYT1A POLR3A UGT2B11

Column: MOL2-14-896-s006.xlsx-Table_S5-Unnamed_79
Genes (5): COX7B NT5E POLR3B SELENOI UGT2B15

Column: MOL2-14-896-s006.xlsx-Table_S5-Unnamed_80
Genes (5): COX7B2 ETNK1 POLR3C UGT2B17 UPP2

Column: MOL2-14-896-s006.xlsx-Table_S5-Unnamed_81
Genes (5): COX7C ETNK2 POLR3D UGT2B28 UPP1

Column: MOL2-14-896-s006.xlsx-Table_S5-Unnamed_82
Genes (5): COX8C PCYT2 POLR3E UGT2B4 UPRT

Column: MOL2-14-896-s006.xlsx-Table_S5-Unnamed_83
Genes (5): COX8A DPYD ETNPPL POLR3E UGT2B7

Column: MOL2-14-896-s006.xlsx-Table_S5-Unnamed_84
Genes (5): AOX1 COX11 DPYS PEMT POLR1C

Column: MOL2-14-896-s006.xlsx-Table_S5-Unnamed_85
Genes (5): CDS1 COX15 CYP2S1 POLR3K UPB1

Column: MOL2-14-896-s006.xlsx-Table_S5-Unnamed_88
Genes (5): ATP5F1B HSD17B6 POLR3GL PTDSS2 TXNRD1

Column: MOL2-14-896-s006.xlsx-Table_S5-Unnamed_89
Genes (5): ATP5F1C PISD POLR3G SDR16C5 TXNRD2

Column: MOL2-14-896-s006.xlsx-Table_S9-Supplementary_Table-S9_Mutation_characteristics_in_distinct_HCC_classification
Genes (18): ALB APC APOB ATM AXIN1 CCND1 CCNE1 CDKN2A CTNNB1 HNF1A MACF1 MDM2 MUC16 RB1 TCF7L2 TP53 USP34 ZNRF3

Column: MOL2-14-896-s006.xlsx-Table_S10-Supplementary_Table-S10_Distribution_of_amplifications_in_HCC_driver_genes_on_chromosome_11q13_among_three_subclasses
Genes (9): ANO1 CCND1 FGF19 FGF3 FGF4 IGHMBP2 LTO1 MYEOV TPCN2

Column: MOL2-14-896-s006.xlsx-Table_S11-Unnamed_1
Genes (90): ABCB11 ADGRF4 AFP AGR2 B3GALT5 C3orf52 CA9 CACNG4 CALB2 CDH17 CEACAM6 CEACAM7 CHRNA4 COL11A1 COL2A1 CPLX2 CTSE CXCL5 CXorf66 CYP1A2 CYP2A13 CYP2A6 CYP2A7 CYP3A4 CYP7A1 CYP8B1 DEFB132 DKK1 DKK4 DLK1 DLX6 DQX1 ESRP1 FA2H FAM3B FNDC5 GCK GJB6 GLYAT GNG4 GPC3 GPR119 GYS2 HAO2 HPD HSD11B1 HSD17B13 IGDCC3 IGF2BP1 IL20RA KCNU1 KRT15 KRT19 LGR5 LYPD6B MCCD1 MEP1A MOGAT2 NPTX1 OLFM4 PAGE4 PEG10 PGC PPP1R14C PRAME PRAMEF10 PRAMEF4 PRSS22 RBP2 RHBG RHOV RTP3 SACK1B SEC14L3 SFRP2 SLC10A1 SLC22A1 SLC34A2 SLC6A11 SOAT2 SRARP STRA8 SYT13 TAT TCN1 TFF2 THRSP TRIM71 TTC36 WNT7B
